Paper: PMC8139185
Source: Rummagene, which extracts columns of genes from supplementary tables. Genes are given as human symbols even where the study used another organism, and not in the table's order.

Column: main.pdf-3-Selenoprotein; main.nxml--Selenoprotein
Caption: MSRB1 (methionine-R-sulfoxide reductase), SELENOH, SELENOI, SELENOO, SELENOP, SELENOV, SELENOW and SEPHS2 (selenophosphate synthetase 2) (**Table 1**)  Gene expression of twenty-five selenoproteins except GPX and TXNRD families and ER-resident selenoproteinsDIO1DIO3MSRB1SELENOHSELENOISELENOOSELENOPSELENOVSELENOWSEPHS2
Genes (10): SELENOV MSRB1 SELENOI DIO1 SELENOW DIO3 SELENOO SEPHS2 SELENOP SELENOH

Column: mmc1.docx-0-Gene_Name
Caption: Multimedia component 1
Genes (27): GPX6 SELENOP IL6 SELENOI SELENOF TXNRD1 GPX3 TXNRD3 GPX1 SELENOV SELENOM SELENOH SELENOK SEPHS2 DIO1 GPX2 SELENOS SELENOW SELENOT MSRB1 DIO2 DIO3 GAPDH SELENOO TXNRD2 SELENON GPX4
